Paper: PMC5291205
Gene lists read by software from the paper's tables and supplementary files (Rummagene). Names were converted to human gene symbols, whatever the organism studied; row order is not kept.

Column: srep41905-s3.xlsx-LPS_datasets_gmx-Conserved_gene_regulation_during_acute_inflammation_between_zebrafish_and_mammals
Caption: Supplementary Table 4
Genes (272): ACKR1, ACOD1, ADAD2, ADAMTS4, ADAR, ADGRA1, ADH7, AIFM2, AKAP12, AMTN, APBB3, APOBEC1, APOBEC2, APOH, ARHGAP26, ARHGAP8, ARL5C, ASB4, ASTL, ATF3, BATF, BCL3, BEAN1, BIRC3, BPIFC, BST2, BTBD16, BTG2, BTN1A1, C3, C4A, CAMP, CASP4, CCL17, CCL2, CCL3, CCL4, CCL5, CCL7, CCR7, CD14, CD274, CD40, CD44, CD69, CD79A, CD83, CDH26, CDH5, CDKN1A, CDKN2A, CH25H, CHIT1, CHL1, CLEC4D, CLEC4G, CP, CPLX4, CSF1, CSF2, CSF3, CSRNP1, CST8, CTPS1, CTSL, CXCL1, CXCL10, CXCL11, CXCL13, CXCL2, CXCL5, CXCL9, CXCR2, CYBB, CYP11A1, DEFB1, DHX58, DIO2, DNASE1L3, DUSP8, DYDC2, EBI3, EDN1, EFHD2, EGR1, ENO2, ESR2, FAS, FCGR1A, FGB, FGG, FGL2, FOS, FOSB, GBP1, GBP2, GBP5, GCH1, GDF15, GNA13, GPR18, GPR183, GZMB, HAMP, HAND1, HAP1, HCAR2, HCK, HERC5, HESX1, HMOX1, HP, HPX, HSD3B1, ICAM1, IFIH1, IFIT1, IFIT2, IFIT3, IGFBP1, IL1B, IL1RN, IL22, IL36A, IL4I1, IL6, INHA, INHBB, IRAK3, IRF1, IRGM, ISG15, ISG20, KLF6, KLHL29, KRT20, LAG3, LCN2, LGALS3BP, LGALS9, LILRB4, LNX1, LRG1, LRRC7, LSP1, LY6D, LYVE1, MADCAM1, MARCKSL1, MARCO, MC2R, MEFV, MEIG1, MGST2, MITD1, MLKL, MMP13, MMP20, MMP25, MMP7, MMP8, MPO, MRAP, MS4A10, MT4, MX1, MX2, MYD88, MYO1G, NFKB2, NFKBIE, NFKBIZ, NPAS2, NPPB, NR5A1, NTS, OAS2, OASL, P2RX7, PANX1, PARP12, PARP14, PARP9, PCGF2, PDCL2, PDE4B, PDK4, PKIB, PLAC8, PLCB1, PLEKHA4, PPM1J, PROCR, PRSS35, PSMB10, PSMB8, PSMB9, PTGIR, PTGS2, PTPN22, PTX3, RALGDS, REG3G, REL, RELB, RGS1, RHOB, RIGI, RNF125, RNF213, RSAD2, RTP4, RXFP1, S100A8, S100A9, SAA4, SAMHD1, SAMSN1, SCARB1, SCT, SERPINB7, SERPINE1, SLC10A6, SLC15A3, SLC16A6, SLC2A6, SLC34A2, SLC38A3, SLC6A2, SNX10, SOCS1, SOCS3, SPHK1, SPIB, SSH1, SSH3, STAR, STAT1, STAT2, STAT3, STEAP4, STX11, SYT12, TACR2, TAP1, TAP2, TAPBPL, TGIF1, TIFA, TIMP1, TLR2, TMC5, TNFAIP3, TNFRSF1B, TNIP1, TOR3A, TRANK1, TREX1, TRIB3, TRIM25, TRIM26, UBD, UBE2L6, UPP1, UPP2, USP18, USP43, VCAM1, ZBP1, ZC3H12A, ZC3H12D, ZC3HAV1

Column: srep41905-s3.xlsx-LPS_datasets_gmx-Unnamed_1
Caption: Supplementary Table 4
Genes (18): AMH, CCK, DUSP9, EDNRB, EXOC3L2, FRMPD3, HEY1, HSPA1A, KLHL14, LDB2, NHERF4, RASGRP3, SERPINI1, SLITRK6, SUCNR1, TEK, TMEM26, TUFT1

Column: srep41905-s3.xlsx-LPS_datasets_gmx-Unnamed_2
Caption: Supplementary Table 4
Genes (384): A2M, ABCA1, ACKR1, ACKR3, ACOD1, ACP3, ACTG1, ADAMTS4, ADGRA1, ADGRD1, ADORA2B, ADPRH, ADRB2, AHRR, AKAP12, ALDH1A3, ALG12, AMIGO2, ANKRD23, ANXA1, ANXA2, ANXA3, AOC2, APBA1, APCDD1, APEX1, ARID5A, ARL2BP, ARL5C, ARRDC4, ASNS, ASPRV1, ATG16L2, ATP2A2, ATP6V0A4, B3GALT1, BATF, BCL3, BEAN1, BIRC2, BIRC3, BTG2, BTG4, CARMIL1, CASP4, CASZ1, CCL17, CCL2, CCL20, CCL3, CCL4, CCL5, CCL7, CCL8, CCNO, CCR1, CD14, CD177, CD24, CD274, CD33, CD38, CD40, CD44, CDKN1A, CELF3, CFTR, CH25H, CIDEC, CLDN14, CLDN15, CLEC4D, CNTNAP1, COL4A1, COL6A3, COQ8B, CPA1, CPNE8, CREB3L1, CRYBB3, CSF3, CSF3R, CSRNP1, CSRP3, CTSG, CTSL, CXCL1, CXCL10, CXCL11, CXCL13, CXCL2, CXCL3, CXCL5, CXCL9, CXCR2, CYB561, CYTIP, DAXX, DDIT4, DENND2B, DHX58, DNAJB9, DNAJC5B, DNMT1, DUOXA2, DUSP14, DUSP8, DYDC2, EBI3, EDAR, EDN1, EFHD2, EFNA1, EGR1, EGR2, EID1, EIF2AK2, ELF3, ELF5, ELMO1, EMILIN2, ENDOD1, ESR2, ETS2, F2RL2, FABP4, FARP1, FBXO31, FGR, FLOT1, FLOT2, FNDC3B, FOXO6, FPR2, FZD4, GABRR1, GADD45B, GADD45G, GALC, GALP, GBP2, GBP3, GBP5, GCNT2, GFPT1, GGA3, GLI3, GLIPR2, GLUD1, GNAT1, GOLPH3L, GOLT1B, GP2, GPR18, GPR183, GPR4, GPRC5B, GZMB, H1-1, H1-2, H1-8, HCAR2, HDC, HEATR1, HERC5, HESX1, HIF1A, HK2, HMGCLL1, HOXC12, HSPA14, HSPA1L, IFI44, IFIT1, IFIT2, IFIT3, IFITM5, IFNG, IGFBP1, IKBKE, IL10, IL17RA, IL1A, IL1B, IL1R1, IL1R2, IL1RN, IL31RA, IL33, IL36G, IL6, INHBB, IRAK3, IRGM, IRX2, ISG15, ISG20, ITPKC, JMJD1C, KCNE3, KDM3B, KIF22, KLF6, KREMEN2, LAX1, LBP, LCN2, LCP2, LGALS3, LILRB4, LIPH, LITAF, LRRC25, LRRC41, LRRC8E, LYSMD3, MAFK, MAP3K6, MAP3K8, MAP4K4, MAPK6, MARCKSL1, MEFV, MMP12, MMP13, MMP25, MMP7, MMP8, MMP9, MORN3, MPP2, MRAP, MSI1, MT4, MX1, MX2, MXD1, MYD88, MYLK2, NAMPT, NCOA5, NEDD4L, NFE2, NFIL3, NFKBIZ, NOD2, NOS2, NPY, NR4A1, NRG4, NSMAF, NTS, NUPR1, OASL, OLR1, P2RY2, PAIP2, PARP9, PCSK5, PDE4B, PDK4, PFKFB3, PFKFB4, PGLYRP1, PGM2, PID1, PKD1L1, PLAC8, PLAUR, PLEK, PLEKHA4, PNLIP, POU3F3, PRG4, PROCR, PRSS2, PRSS21, PTGIR, PTGS2, PTPN1, PTPN2, PTPRN2, RABGEF1, RALGDS, RAP1B, RASIP1, RBM34, REG3G, RELL1, RHOU, RILPL1, RNASEH2A, RND1, RNF213, ROR1, RPH3AL, RPS6KA3, RRP12, RSAD2, RTP4, S100A8, S100A9, SACS, SAMD9L, SAMHD1, SAMSN1, SBNO2, SCARA5, SDSL, SELE, SERPINA7, SERPINB2, SERPINE1, SHISA5, SIDT1, SLAMF1, SLAMF7, SLC10A6, SLC15A3, SLC16A6, SLC25A25, SLC26A9, SLC2A6, SLC35F4, SLC38A2, SLC41A2, SLC43A1, SLC6A6, SLC7A6, SNCG, SNX10, SOCS1, SOCS2, SOCS3, SOST, SOWAHC, SPATA13, SPHK1, SPON1, SRGN, STAT1, STEAP1, STEAP4, STX11, SYK, SYNE2, SYNPO, SYT12, TACC2, TAP1, TBX19, TEX101, TEX15, TGM1, TIFA, TIMP1, TIPARP, TLR2, TMC5, TMCO4, TNFAIP3, TNFRSF12A, TNFRSF1A, TNIP1, TOR3A, TREX1, TRIM42, TTC12, TTLL1, TUBB6, TXNDC11, UBA7, UBD, UGCG, UPP1, USP18, UTP11, XDH, ZBP1, ZC3H12A, ZC3H7A, ZDHHC15, ZFP42, ZPBP

Column: srep41905-s3.xlsx-LPS_datasets_gmx-Unnamed_3
Caption: Supplementary Table 4
Genes (102): ACOT4, AGFG2, ALDH8A1, AQP11, ARHGAP6, ARRDC3, ASPA, BCAR3, BHMT2, CAMK2N1, CAVIN2, CCDC68, CD207, CHAC2, CLDN1, CNMD, CNR2, CPSF4L, CYB5R1, CYP2U1, CYP7A1, DCLK3, DDC, DNAJB4, DOK4, DUT, ECH1, EDA, ENOX2, ETNPPL, FCGR2B, FMO2, FOXQ1, GAS1, GATM, GBA2, GDF10, GMNN, GNA12, GREM2, HDHD3, HELLS, HES6, HIP1, HJV, HSPA1B, HUNK, IRAG2, KANK2, KCNK5, KDM1B, KDR, KLHL4, LRAT, LRTM1, MAL, MAMDC2, MID1IP1, MKKS, MMD, MTMR7, MYCL, NGEF, NHERF2, NSMCE4A, ORMDL1, PAQR7, PEX14, PGPEP1, PLPBP, POLG2, PRIM1, PTH1R, PTPRB, RABAC1, RAP1GAP, RASGRP3, RNF144B, RNF152, RNF170, RORC, RTKN, SDHB, SDR9C7, SH2D4A, SLC2A5, SLC40A1, SP5, SPARC, SPATA2L, SPC25, SPNS2, SREBF1, STBD1, SUCNR1, SYDE2, TK1, TMED1, TMEM25, USP2, WNT2, ZFYVE21

Column: srep41905-s3.xlsx-LPS_datasets_gmx-Unnamed_4
Caption: Supplementary Table 4
Genes (192): AATF, AIMP2, ALKBH2, ASB13, ASTE1, ATRIP, ATXN3, B4GALT7, BCAS3, BCL7A, BCR, BRD3, C15orf61, C2orf68, CASD1, CCT6A, CLPX, CNOT6, CPSF4, CROT, CRTAP, CSTF2, DAAM1, DBF4, DCAF13, DCAF16, DCAF4, DCP1B, DDX51, DEF6, DEPTOR, DHRS13, DTWD1, DUSP7, EEF2, EFTUD2, ENKD1, EPS15L1, EXOSC2, FAM234B, FBRSL1, FEN1, FRAT2, FTSJ3, GAS2L3, GINS3, GLIS2, GTF3C5, GTPBP3, H2AX, HAUS6, HENMT1, HNRNPA0, IFT38, IL16, IMPDH2, INTS5, IRAG2, KAT6B, KCTD6, KDM4B, KDM5B, KIAA1143, KIAA2013, KLHDC2, LANCL1, LETM1, LPCAT3, LRRC47, LRRC8A, MAP1A, MAP3K3, MBTD1, MCAT, MDC1, MLXIP, MMACHC, MOAP1, MPLKIP, MRPL45, MSTO1, MTA1, MTAP, MTX3, MYG1, NAA40, NADK2, NAT10, NATD1, NCAPD3, NCKAP5L, NICN1, NIFK, NOA1, NOL9, NOP14, NUDT16, NXT1, OGFOD1, OGFOD2, ORAI3, OTULIN, PDIK1L, PEX5, PHF13, PHF23, PIGW, PIP4K2B, PIP4P2, PLD6, POC1A, POLR3B, POLRMT, POP7, PPAT, PPP1CC, PRDM15, PSMF1, PSTPIP1, PXYLP1, RAB3D, RBM4B, RCOR3, RDH13, RETREG3, RFC3, RNF166, RRS1, RSAD1, RTL6, SATB2, SGSM2, SHB, SHPK, SHQ1, SLC19A1, SLC25A38, SLC25A44, SLC26A2, SLC27A1, SLC30A4, SLC7A6OS, SMARCA4, SNAP47, SPDL1, SPHK2, SPSB3, SSBP3, STARD7, SUV39H1, SWSAP1, SYK, TACC3, TAMM41, TBC1D24, TBL2, TCHP, THAP11, THOC5, TMED8, TMEM223, TMEM94, TSN, UBAP2, UBE4B, UBXN6, UTP11, VKORC1L1, WDR12, WIPI2, WRAP53, YAE1, YPEL3, ZBED3, ZBTB26, ZBTB46, ZBTB48, ZBTB8A, ZC3H14, ZCCHC24, ZNF275, ZNF383, ZNF398, ZNF420, ZNF544, ZNF630, ZNF641, ZNF672, ZNF77, ZNF791, ZSCAN16, ZYG11B

Column: srep41905-s3.xlsx-LPS_datasets_gmx-Unnamed_5
Caption: Supplementary Table 4
Genes (193): ACSL1, ADAR, ADPRS, AMD1, APOBEC3A, APOL6, ARHGAP22, ATF3, ATF5, ATF7, BATF2, BCL2A1, BCL2L14, BRIP1, BST2, BTG2, CARD19, CASP7, CATSPERZ, CCL1, CCL4, CCL5, CD274, CD80, CFLAR, CKAP4, CMPK2, CNP, CNTLN, COQ10B, CSRP2, CXCL11, DDX60L, DNAAF1, DNAI3, DNAJB4, DTX3L, DUSP5, DYNLT1, EEF1AKMT3, EIF2AK2, ELL2, EPOP, EPSTI1, ETV7, EXT1, FAM135A, FBXO7, FSD1L, FUT4, GBP1, GBP2, GBP5, GCH1, GMPR, GPD2, GRB10, HERC5, HESX1, HSH2D, IDO1, IFI27, IFI35, IFI44, IFI44L, IFI6, IFIH1, IFIT1, IFIT2, IFIT3, IFIT5, IFITM1, IFNA2, IL15, IL1B, IL7, IL7R, INO80D, IRF1, IRF2, IRF7, IRF9, ISG15, ISG20, KIAA0040, KLF9, KMO, KYNU, LILRB1, LRRFIP2, MAK, MAP3K13, MCOLN2, MELK, MFN1, MIA, MICB, MIER1, MSC, MT1X, MT2A, MVB12A, MX2, MYD88, NABP1, NAMPT, NBN, NCOA7, NECTIN3, NEMP1, NEURL3, NFAT5, NFKBIA, NFKBIZ, NINJ1, NLRC5, NR4A3, NT5C3A, NUB1, NUPR1, NXN, OAS1, OAS2, OAS3, OASL, PARP14, PARP9, PI4K2B, PIM3, PIWIL4, PLA2G4A, PLAT, PLEK, PMAIP1, PML, PNPT1, POGLUT1, PPM1K, PPP2R2A, PSMB9, PTGER4, RAB12, RAB5A, RARG, RECK, RHEBL1, RIGI, RTP4, RUNX3, SAMD4A, SERPING1, SFT2D2, SGPP2, SHFL, SLAMF7, SLC31A2, SLC41A2, SMCO4, SOD2, SP110, SRGAP2, STAP1, STARD5, TARS1, TDRD7, TFEC, TMEFF1, TMEM140, TMEM268, TNC, TNFAIP2, TNFAIP6, TNFSF10, TNFSF15, TRAF1, TRAFD1, TRIM21, TRIM26, TTC39B, TXNL4B, TYW5, UBE2L6, UBE2N, UBE2Z, UBXN2A, USP18, WARS1, WTAP, XAF1, ZC3H12C, ZNF189, ZNFX1, ZNG1A

Column: srep41905-s3.xlsx-LPS_datasets_gmx-Unnamed_6
Caption: Supplementary Table 4
Genes (190): ACSL1, ADAMTS10, ADGRL3, ADPRM, AIM2, APOBEC3A, APOBEC3G, APOL6, ARHGAP22, ATF3, ATF5, ATP10A, ATP6V1G3, BATF2, BCL2A1, BCL2L14, BIRC3, BLZF1, BMP2, BRIP1, C1GALT1, CA13, CACHD1, CASP7, CCKAR, CCL1, CCL4, CCL5, CCL8, CD274, CD38, CD48, CD80, CDK17, CDKL1, CELA1, CFLAR, CGAS, CKAP4, CMPK2, CNP, CR1L, CSRNP2, CSRP2, CTXN1, CXCL11, CYP27B1, DACT3, DCP1A, DDN, DDX60L, DEFB124, DNAAF1, DNAJC22, DRAM1, DTX3L, DUSP5, DYNLT1, ELF4, EPSTI1, ERRFI1, ETV7, F3, FAM135A, FERMT2, FNDC5, FSD1L, FUT4, GBP1, GBP2, GBP5, GCH1, GMPR, GPD2, GRB10, GRHL1, GTPBP1, HERC5, HERC6, HOMER1, HOXB1, HS3ST3B1, IDO1, IFI27, IFI44, IFI44L, IFIH1, IFIT1, IFIT2, IFIT3, IFIT5, IFITM1, IGLON5, IL15, IL15RA, IL1B, IRAK2, IRF1, IRF7, ISG15, ISG20, ITGB8, LILRA3, LILRB3, LY6K, MAPK11, MASTL, MCOLN2, MELK, MFN1, MICB, MT1HL1, MTHFD2, MX1, MX2, MYD88, NAMPT, NCOA7, NEMP1, NEURL3, NFKBIZ, NIM1K, NLRC5, NR4A3, NT5C3A, NUB1, NUPR1, NXN, OAS1, OAS2, OASL, OSM, OVOL3, PARP9, PDGFRL, PI4K2B, PLAT, PLPPR2, PLS3, PMAIP1, PNPT1, POM121L12, PPM1K, PTGER4, RAB29, RECK, RHEBL1, RIGI, RSAD2, RTP4, SDR9C7, SELENBP1, SERPING1, SFT2D2, SGPP2, SLAMF7, SLC25A28, SLC31A2, SLC41A2, SLFN5, SOCS3, SOD2, SP110, SRGAP2C, STAT1, STX11, TCF7L2, TENT4A, TMEM268, TMEM74B, TNFAIP6, TNFSF10, TNFSF15, TNIP2, TOR1B, TRAF1, TRIM26, TRIM56, TRIM69, TTC39B, UBE2L6, USP18, USP2, USP25, USP42, VEGFC, WARS1, XAF1, ZC3H12C, ZNF107

Column: srep41905-s3.xlsx-LPS_datasets_gmx-Unnamed_7
Caption: Supplementary Table 4
Genes (196): ABCD3, ABHD15, ACTL6A, AFG3L2, AGL, AGO4, AGTPBP1, AIMP2, AIP, ALG6, ANKMY2, AP4B1, APEX1, ARB2A, ARMCX5, ATOSA, BBS12, BCLAF1, BIVM, BRD3, BTD, C16orf54, C9orf40, CALM2, CAMK2G, CAPRIN2, CDK5RAP1, CEP68, CEP76, CFAP20, CMAS, COMMD2, COMMD8, COPS6, COX15, CSTF1, DCAF13, DDX51, DDX55, DGCR2, DOK3, DUSP7, DUT, EIF2B1, ELP1, ELP2, ETFB, EXOSC2, FAM234B, FBXO21, FBXW2, FEN1, FOXRED1, FRAT2, FRY, GAB3, GBA2, GPATCH11, GSKIP, GXYLT1, HAUS1, HEATR5B, HECTD1, HLTF, HNRNPA0, HNRNPAB, IER5L, IL1R1, INPP4A, JMY, KBTBD6, KDM4B, LAT2, LDAH, LONP2, LRIG2, LRR1, LRRC47, LRRC8A, LTV1, LZTFL1, MAP3K2, MAP3K5, MBLAC2, MCAM, MCAT, MCEE, MIDEAS, MIEF1, MKRN2, MOAP1, MRPL10, MRPL34, MRPL9, MRPS11, MRPS18B, MRPS27, MRTFB, MSH2, MSH6, MSTO1, MTMR12, MTREX, MYCL, MYG1, NAA40, NADK2, NDUFA5, NOP2, NOSIP, NSMAF, NTHL1, NUDT6, NUP42, OCEL1, ORC5, OXA1L, PALB2, PAQR4, PEX5, PFDN4, PGAP3, PPAT, PRDM2, PRIMPOL, PROSER1, PRPSAP2, PSIP1, PSTK, PUS1, PWWP2B, RAB32, RACGAP1, RAD50, RAP1A, RBM41, RBM4B, RELL1, REXO4, RFC5, RNF2, RNF44, RRP1B, RRS1, SAP30, SAXO6, SET, SHB, SHPK, SHQ1, SIRAL1, SLC25A38, SLC25A48, SLC35F6, SLC9D1, SOCS6, SPICE1, SPOUT1, TAF1, TDRKH, TERF2, TFB2M, TGFBR2, THYN1, TMEM165, TMEM209, TMEM230, TMX3, TRAPPC11, TRERF1, TSC1, TSC22D3, TSN, TSPYL5, UBE4B, UBR5, USP31, UTP11, VPS33B, WDR12, WDR54, WDSUB1, YPEL2, YWHAG, ZBTB44, ZFP82, ZFP90, ZNF112, ZNF263, ZNF318, ZNF500, ZNF57, ZNF573, ZNF623, ZNF77, ZSCAN18

Column: srep41905-s3.xlsx-LPS_datasets_gmx-Unnamed_9
Caption: Supplementary Table 4
Genes (76): AACS, AATF, ABCE1, ACAD8, ACAT2, ACSL5, AGR2, AKR1B1, ALKBH6, ANGPTL3, ATXN2, BDKRB1, CACYBP, CCDC51, CCT7, CHCHD4, CHCHD7, CPNE2, CTH, CYP8B1, EBP, EEF1AKMT1, EIF2D, ELOVL6, FABP2, FASN, FGF23, FTSJ3, G3BP1, GALE, GATM, GBA3, GCLM, GDPD1, GIPC1, HGH1, HMGCS1, HNF1A, HRH3, HSPA14, HSPD1, ME1, MLC1, MPV17L2, MRAP, MTFMT, MTO1, MVK, MYO1C, NIFK, NOP2, NUS1, PAK1IP1, PGM2, PITPNB, PLA2G12A, POLR2H, PRDX1, PTRH1, RBCK1, RCC1, RRS1, SCD, SLC10A2, SLC16A7, SLC25A27, SLC25A39, SLC39A14, SMYD5, TENT5C, TSHZ3, UGDH, WDR55, YBEY, YKT6, ZPR1

Column: srep41905-s3.xlsx-LPS_datasets_gmx-Unnamed_13
Caption: Supplementary Table 4
Genes (178): ABL2, ACOD1, ACSL1, ADM, ADRB2, ADTRP, AQP9, AREG, ARL5B, ATP2B1, B3GNT2, BCL2A1, BIRC3, BTG2, C11orf96, CAMK1G, CASP5, CCL18, CCL20, CCL23, CCL4, CCNB1, CCR7, CCRL2, CD274, CD83, CDK1, CFLAR, CHAC1, CSRNP1, CXCL1, CXCL2, CXCL3, CXCL8, CYB5D1, DCUN1D3, DDIT4, DDX5, DENND4A, DENND5A, DNAAF1, DNAJB4, DRAM1, DUSP1, DUSP2, DUSP5, DYRK3, E2F7, EDN1, EGR1, EIF1B, ELOVL7, ETS2, F8, FFAR2, FJX1, FNIP2, FOSL1, G0S2, GADD45A, GADD45B, GCH1, GEM, GPR84, HECW2, HNRNPC, ICAM1, ICAM4, ID2, IER3, IL10, IL12B, IL15RA, IL18, IL1A, IL1B, IL23A, IL2RA, IL36G, IL6, INHBA, JUN, KANK1, KDM6B, LAMB3, LAMP3, LDLRAD4, LRRC8C, MAFF, MAP3K4, MAP3K8, MFSD2A, MGAM, MMP7, MSANTD3, MUCL1, NAF1, NEDD4L, NEMP1, NFATC1, NFKB1, NFKBIA, NFKBID, NFKBIZ, NIPAL4, NLRP3, NOCT, NUP58, OTUD1, OTUD4, PDSS1, PELI1, PHLDA2, PIK3AP1, PIM2, PIM3, PLAUR, PLD1, PLEK, PLEKHF2, PLK3, PMAIP1, PNPLA1, POLR1F, PPP1R15A, PPP1R15B, PSMA6, PTGS2, PTP4A1, PTX3, RAB33A, RAPGEF2, RASGEF1B, RBM17, REL, RHOH, RIPK2, RND1, RPGR, RYBP, SAV1, SELENOK, SERPINB8, SFMBT2, SFR1, SGMS1, SGPP2, SIAH2, SLAMF7, SLC7A5, SNX9, SOCS3, SOD2, STARD4, STARD8, STAT5A, STK26, TAF9, TARP, TIFA, TJP2, TLCD3A, TMEM88, TNF, TNFAIP2, TNFAIP3, TNFAIP6, TNIP3, TP53BP2, TPD52, TXN, UAP1, UBE2J1, USP12, XBP1, YRDC, ZC3H12A, ZNF697

Column: srep41905-s3.xlsx-LPS_datasets_gmx-Unnamed_14
Caption: Supplementary Table 4
Genes (200): ABRACL, ADAM17, AHNAK, AKNA, ANKRD33B, AOC3, APAF1, AREG, ARF4, ARG2, ARID5A, ATF3, B3GNT2, B4GALT5, BCL2A1, BCL6, BHLHE40, BMP2, BORCS6, BTG2, C11orf96, C3, C9orf72, CCDC71L, CCL13, CCL17, CCNG2, CCNL1, CD274, CD69, CD74, CDK12, CITED2, CLEC4D, CLIC4, CLN3, CLN5, COQ10B, COXFA4L3, CSF1, CSF2, CSRNP1, CTU1, CXCL2, DCBLD2, DCUN1D3, DENND4A, DNAJA2, DUSP1, DUSP14, DUSP2, DYRK2, EBI3, EDN1, EGR1, EGR2, EGR3, ELL2, FABP3, FABP4, FAM20C, FBXW11, FEM1C, FILIP1L, FKBPL, FNBP1L, FRMD6, FRS2, FZD5, G3BP1, GBP4, GJA1, GMEB2, GNA13, GPR132, GPR174, GRIA2, GSDMA, GTF2B, HBEGF, HERPUD1, HIF1A, HILPDA, HIPK1, HIVEP1, HLA-B, ID2, ID3, IER2, IFIH1, IFIT1B, IGSF6, IKBKE, IL10, IL1RN, IRAK2, IRF1, IRF4, IRF5, ISG15, KATNA1, KCTD12, KDM6B, KLF7, LPIN2, LRRN1, MAP2K3, MAP4K3, MAPK6, MAPKAPK3, MARK2, MCL1, MCOLN2, MED21, MKI67, MT2A, MTMR12, NAMPT, NCK1, NDEL1, NFIL3, NLRP3, NRIP1, NUPR1, OAF, OPTN, OTUD1, OTULIN, PARP14, PCDH7, PDE1B, PDGFB, PIP5K1A, PLAGL2, PLAUR, PPP1R10, PPP2R2A, PTH1R, RAB12, RASA2, RBM7, RFFL, RGS3, RHBDF2, RNF103, RPS6KA2, RRS1, RSAD2, SAP30, SDC4, SDE2, SELE, SENP6, SERP1, SERPINE1, SGMS1, SIAH2, SLAMF7, SLC15A3, SLC16A10, SLC25A37, SLC30A4, SLC31A2, SLC3A2, SLC44A1, SLC7A11, SLC7A2, SNX10, SOCS5, SOCS7, SP110, SPRED1, SPRYD7, SRGN, ST3GAL1, STAT5A, STX3, TANK, TBC1D1, TFEC, TGM2, TIPARP, TLK2, TMEM171, TMEM39A, TNFRSF12A, TNIP1, TTC39C, USP16, VASH1, VASP, VCAM1, ZBTB35, ZBTB7A, ZFP36, ZNF263, ZNF281, ZNF800, ZNF81, ZNFX1

Column: srep41905-s3.xlsx-LPS_datasets_gmx-Unnamed_15
Caption: Supplementary Table 4
Genes (200): AACS, ABCC1, ABCF2, ADAMTS8, ADH7, ADRB3, ADRM1, AKNA, ANKRD2, ANKRD33, APOA2, AREG, ARID5B, ASB12, ATF6, ATG9B, BATF3, BCAM, BCLAF1, BLOC1S4, BMP15, BRD2, C5AR1, CCDC71L, CCNB2, CCRL2, CCT6A, CD14, CDKN1A, CENPF, CES1, CFLAR, CHADL, CHKA, CHMP3, CHRNA2, CLCF1, CLINT1, CLYBL, COPG1, CPD, CPSF4, CRBN, CRLF3, CRTC2, CSF1, CST7, CXCL11, CXCL13, DAPK1, DLX2, DVL3, DYRK1B, EGR3, ELF2, ELL2, ENDOD1, ENKD1, EREG, FABP6, FDFT1, FIGN, FOXB1, GABRD, GCH1, GDPD1, GHRL, GINM1, GJD2, GLYCTK, GNA13, GPANK1, GPR84, GRAMD1A, GRIA2, GSR, GSTZ1, GTF2E2, HACE1, HBA2, HCAR2, HES2, ICAM1, ID2, IER2, IER5, IFIT1B, IK, ILK, INHBA, JARID2, JMJD6, JUNB, KCNH2, KICS2, KIF1A, KLF1, KLHL25, KLK4, KRTAP13-2, LDHC, LUC7L3, MARCKSL1, MARK3, MARK4, MC1R, MED25, MEIS3, MIDN, MIS12, MRPL4, MTMR7, MYH7, MYO5A, NCK1, NEDD1, NINJ1, NMT1, NOP58, NPR2, NSDHL, NUP58, NUPR1, OTOR, P2RY2, PACRG, PCDHAC1, PCNX1, PELI1, PENK, PIBF1, PINK1, PLAA, PLK4, PPBP, PPP1R15A, PRDM1, PROM2, PRRX2, PTX3, PXMP2, PYGM, RAB30, RAI14, RANBP10, RANBP3, RASA2, RASAL2, REM1, RIPK1, RNF111, RNF208, RNGTT, RRH, RTN1, RUFY3, SCCPDH, SHROOM3, SLC22A8, SNTB1, SOCS2, SOCS4, SORCS1, SPATA13, SPMIP10, ST6GALNAC4, SUCO, SYF2, TAB2, TAF7, TAMALIN, TBX4, TGFB2, THNSL2, TLNRD1, TM6SF2, TNFAIP6, TPBG, TPR, TRPM5, TSC1, TSGA13, TSLIG3C, TTBK2, TUT1, UBE3A, UBXN2A, UGT8, VCP, VTI1A, WNT7B, YRDC, ZBTB7A, ZC3H7A, ZFP57, ZMYM5, ZNF146, ZNF280D, ZNF436, ZNF771
